Source: Rummagene, which extracts columns of genes from supplementary tables. Genes are given as human symbols even where the study used another organism, and not in the table's order.

Genes (19): AKT1, BRAF, CDK1, CSNK2A1, EGFR, GSK3B, JAK2, LYN, MAP2K1, MAPK1, MAPK3, PAK2, PIK3C2G, PRKD1, PTK2, SRC, STK39, THRAP3, YAP1
Column: fonc-08-00028.nxml--Kinases_and_regulatory_proteins_altered_in_prostate_cancer_tissues_and_cell_lines
Caption: pathways crucial for drug resistance and recurrence in PrCa cell lines and tissues (Table **1**)  Summary of phosphoproteomic studies in prostate cancerRegulatory protein/kinaseSRCEGFRMEK1JAK2AKT1MAPK1MAPK3FAKLYNYAP1PAK2THRAP3BRAFCDK1STK39PIK3C2GPRKD1CK1ACK2A1GSK3B

Paper: PMC5820335
